Source: Rummagene, which extracts columns of genes from supplementary tables. Genes are given as human symbols even where the study used another organism, and not in the table's order.

Genes (6): ERBB3 GLUD1 LMNA MEGF11 EYA2 SLC18A2
Column: DialoguesClinNeurosci-16-430.nxml--Unnamed_0
Caption: Primers used in validation of Illumina methylation data via bisulfite pyrosequencing. The F, R, and S in the region column correspond to the forward, reverse, and sequencing primersEYA2MEGF11LMNAGLUD1ERBB3SLC18A2

Paper: PMC4214183
